Paper: PMC6519263
Source: Rummagene, which extracts columns of genes from supplementary tables. Genes are given as human symbols even where the study used another organism, and not in the table's order.

Column: HEP-69-2214.nxml--Abbreviation
Caption: a series of growth factors and small molecules, alone or in combination (Supporting Table S**1**)  Human Primary Hepatocytes and Donor InformationCNICITOTCCFHD1D2D3D4
Genes (6): CIT OTC DIO3 CFH DIO2 NT5C1A

Column: HEP-69-2214-s005.docx-0-Unnamed_2
Caption: and expanded on Matrigel‐coated plates in mTeSR1 medium. iPSC characterization is described in the **Supporting Information**  Click here for additional data file
Genes (21): LGR5 KLF4 AFP CYP3A4 KRT7 SOX2 NT5E PECAM1 GATA4 CD44 CD34 PROM1 HNF4A CXCR4 ALB FOXA2 KDR NANOG SOX17 SERPINA1 THY1

Column: HEP-69-2214-s005.docx-0-Unnamed_3
Caption: and expanded on Matrigel‐coated plates in mTeSR1 medium. iPSC characterization is described in the **Supporting Information**  Click here for additional data file
Genes (25): KDR FOXA2 SOX17 NANOG KLF4 PECAM1 HNF4A THY1 CD34 ENG CDKN1A ALB SOX2 CYP3A4 SERPINA1 PROM1 CXCR4 AFP GATA4 KRT7 LGR5 NT5E MKI67 POU5F1 CD44

Column: HEP-69-2214-s005.docx-1-Unnamed_2; HEP-69-2214-s005.docx-1-Unnamed_3
Caption: and expanded on Matrigel‐coated plates in mTeSR1 medium. iPSC characterization is described in the **Supporting Information**  Click here for additional data file
Genes (14): CD34 CXCR4 PECAM1 KRT7 THY1 LGR5 AFP CD44 TJP1 CYP3A4 PROM1 NT5E ALB SERPINA1

Column: HEP-69-2214-s005.docx-2-Primers_for_human_mRNA_unless_specified_Primer_specificity_was_confirmed_with_dissociation_curves_1
Caption: and expanded on Matrigel‐coated plates in mTeSR1 medium. iPSC characterization is described in the **Supporting Information**  Click here for additional data file
Genes (15): AFP KRT19 HNF4A CYP3A4 FOXA2 THY1 GATA4 SERPINA1 SOX17 POU5F1 B2M TFRC CXCR4 ALB CDKN1A
